Paper: PMC12020055
Gene lists read by software from the paper's tables and supplementary files (Rummagene). Names were converted to human gene symbols, whatever the organism studied; row order is not kept.

Column: 13045_2025_1699_MOESM2_ESM.pdf-0-Unnamed_0
Genes (24): B2M B3GAT1 BATF BCL10 BSG CD163 CD200 CD244 CD34 CD38 CD4 CD68 CD8A EZH2 FCER2 GPRC5D LAG3 MME NCAM1 PAX5 PTPRC SDC1 SELPLG TNFRSF17
